Paper: PMC9580084
Gene lists read by software from the paper's tables and supplementary files (Rummagene). Names were converted to human gene symbols, whatever the organism studied; row order is not kept.

Column: sj-docx-1-icr-10.1177_11795476221131189.docx-0-antibody
Caption: sj-docx-1-icr-10.1177_11795476221131189 – Supplemental material for Primary Intracranial Spindle Cell Sarcoma, DICER1-Mutant, with MDM2 Amplification Diagnosed on the Basis of Extensive Molecular Profiling  Click here for additional data file
Genes (10): ATRX, VIM, CDK4, PMEL, FLI1, MDM2, CD99, CD34, GFAP, STAT6
